Paper: PMC10843305
Source: Rummagene, which extracts columns of genes from supplementary tables. Genes are given as human symbols even where the study used another organism, and not in the table's order.

Column: medi-103-e37153.nxml-Table_2-Compound
Genes (20): TNF, CXCL10, MMP9, MAPK14, IKBKB, IL1B, CASP8, NFKBIA, IL6, CXCL8, CHUK, CASP3, FOS, JUN, AKT1, CCL2, RELA, PTGS2, MMP3, MAPK8
